Paper: PMC8261504 (part 53 of 183)
Source: Rummagene, which extracts columns of genes from supplementary tables. Genes are given as human symbols even where the study used another organism, and not in the table's order.

Column: ADVS-8-2101458-s013.xlsx-S_Table_8_3_GSE21032-Unnamed_110
Caption: Supporting Table 8.3  Click here for additional data file
Genes (823): ABCB6, ABCB7, ABCF2, ABCF3, ABHD2, ABTB2, ACAA2, ACBD6, ACE, ACER1, ACKR3, ACOT11, ACOT7, ACOXL, ACTN1, ACTN4, ADAMDEC1, ADD3, ADGRG1, ADORA2A, ADRA1B, AGBL3, AGPAT5, AIFM2, AKR1A1, ALPL, ALS2, ANO1, ANXA3, ANXA4, AP1S2, APCS, APLP2, ARFGAP1, ARG2, ARHGAP12, ARHGAP21, ARHGAP27, ARHGEF3, ARID1A, ARID5B, ARL3, ARL4A, ARL6IP1, ARL6IP5, ARMC3, ARMC8, ARMC9, ASPN, ATF7IP2, ATG5, ATP5F1C, ATP6V0D1, ATP6V1B2, ATP6V1E2, AURKA, AUTS2, AVP, AZIN1, B3GNT7, BACE1, BCAT1, BCL2A1, BCL7A, BEST2, BET1, BHLHE40, BIK, BIRC5, BLCAP, BLOC1S1, BMP7, BRD1, BRIP1, BTG3, BTN3A2, BTNL9, C16orf54, C1QL1, C5, CA3, CALCR, CALM3, CALML4, CALML5, CALML6, CAMP, CANT1, CARHSP1, CARNMT1, CASP1, CCDC25, CCDC28A, CCDC74B, CCL2, CCL23, CCL4L2, CCNA1, CCNA2, CCND1, CCNG2, CCNH, CCNYL1, CD1E, CD40LG, CD53, CD58, CD6, CDC23, CDC26, CDC6, CDH11, CDH4, CDK13, CDK14, CDK18, CDK2, CDS2, CEBPB, CENPA, CENPF, CENPM, CEP76, CERK, CFAP410, CHD9, CHI3L1, CHMP1A, CHORDC1, CHRNA9, CHST2, CILK1, CITED2, CLDN1, CLDN19, CLN8, CLSPN, COBL, COL11A1, COL3A1, COL4A1, COL4A2, COL7A1, COPS7B, COQ8A, COQ8B, CPE, CPNE2, CREB3L4, CRHR1, CRK, CSE1L, CSF1, CSF3, CST3, CST6, CSTA, CTCF, CTDP1, CTDSPL, CTNNA1, CTSL, CTSO, CUL5, CXADR, CXCL8, CXCL9, CXCR4, CXXC5, CYB561D1, CYCS, DAPP1, DAZAP2, DCXR, DEDD, DHFR, DHX29, DISC1, DLGAP3, DLGAP5, DLL1, DLX2, DNAI2, DNAI3, DNAJA1, DNAJC10, DOC2A, DOCK4, DPY19L4, DPYS, DPYSL3, DTYMK, DUSP6, DVL1, DYNC1I2, DYNLL1, DYRK2, E2F1, ECHS1, ECRG4, EDIL3, EDN2, EDNRB, EEF1D, EFHD2, EFS, EGR3, EHD2, EID1, EIF3K, EIF5B, ELF3, ELF4, ELK3, ELL2, ELOC, EMC1, EMP3, EP300, EPB41L4A, ERCC1, ERRFI1, ESPL1, ESR1, ESRP2, EXT1, F2RL3, FAM110B, FAM20B, FANCL, FAS, FASLG, FASN, FBXO3, FBXW5, FCER1G, FCHSD2, FFAR2, FGFBP3, FHL1, FKBP4, FLI1, FLVCR1, FMR1, FN1, FNIP2, FOLR1, FOXS1, FRMD4A, FSCN1, FSTL1, FTL, FUT4, FXN, FXR2, FXYD3, FYN, GALNT3, GAP43, GDF15, GDF5, GFRA1, GIMAP6, GIMAP7, GINS2, GK, GLI1, GLIPR1, GLUD1, GMPS, GNAI1, GNPDA2, GNRH1, GOLGB1, GPD2, GPM6B, GPR15LG, GPR160, GPR84, GPRC5A, GPX3, GREB1, GRIA2, GSR, GSTA2, GSTO1, GSX2, GTF2H4, GTSF1L, H2AC13, H2AC8, H2BC12, H3C13, H3C2, H4C12, H4C3, H6PD, HADH, HASPIN, HAUS6, HBEGF, HBP1, HDGFL3, HEBP1, HELLS, HERPUD1, HIPK1, HLA-A, HLA-DMA, HMOX1, HOMER3, HOXA2, HOXA7, HOXB6, HRAS, HRH2, HRK, HSPA4L, HSPA6, HSPB3, HSPB8, HSPD1, HTR1B, HTR2B, ID4, IDH3B, IFIT1, IFIT5, IFNGR2, IFT20, IFT46, IGDCC4, IGF2, IGF2R, IGFBP6, IL12RB1, IL18, IL18BP, IL18RAP, IL1RN, IL5, INTS13, INTS6, IPO7, IQGAP2, IQSEC2, IRAK2, ISCA1, ISCA2, ITGA2B, ITGAV, ITGB2, ITGB3BP, ITK, JADE3, JAK2, KCND1, KCNJ10, KCNJ16, KCNN1, KDELR3, KDM1A, KDM4B, KHK, KIF11, KIF15, KIF18B, KIF20B, KIF3C, KIF5C, KISS1, KITLG, KLF6, KLHL14, KLK14, KNG1, KNTC1, KRT16, KSR1, LAMA2, LAPTM5, LASP1, LAX1, LGALS8, LGI3, LHFPL6, LIFR, LMAN2L, LMTK1, LMTK3, LNX2, LOX, LPAR1, LRFN3, LTO1, LY75, LY86, LYG1, MAB21L2, MAF, MAGEB1, MAGED2, MAML1, MANF, MAP2K3, MAP4K1, MAPK13, MAPK3, MAPK8IP3, MAPRE3, MARK2, MASP2, MATCAP2, MAVS, MBL2, MCM10, MCM3, MCM7, MED18, MED19, MELK, MEPCE, MFSD2A, MGLL, MIS18BP1, MMP1, MMP7, MPDZ, MPEG1, MRE11, MRPL12, MRPL19, MRPL58, MRPS14, MRPS25, MS4A1, MSH6, MST1, MT-ND4, MT1A, MT1B, MTARC1, MTMR9, MVP, MYBPC3, MYCT1, MYF5, N4BP2, NAA38, NAB1, NAT1, NAV1, NAV2, NCKAP1L, NCOA7, NCSTN, NDUFA11, NEDD4L, NEIL3, NEK2, NEK9, NELFE, NENF, NET1, NF1, NFE2L1, NFKB1, NIBAN2, NIPAL1, NMB, NMU, NOAZFP, NOL6, NOLC1, NPW, NR4A2, NR5A2, NR6A1, NRAS, NRK, NRP2, NSD2, NSUN3, NUP54, NUP58, NUTF2, OAS2, OAT, ODF1, OGT, OLFML3, OR11H6, OR6C3, OSBPL7, OSR1, OTC, OTUD1, PAF1, PAICS, PALLD, PARD6G, PBK, PCDH17, PCDHGC3, PCK2, PCNA, PCOLCE, PDGFA, PDIA6, PDK1, PDK4, PDPK1, PDXDC1, PDZK1IP1, PER1, PEX3, PGAP4, PGK1, PGLYRP1, PHF13, PI4KA, PIERCE1, PIGH, PIK3IP1, PIK3R2, PITPNA, PKIB, PKN1, PKP1, PLA2G4C, PLAGL2, PLCB1, PLD6, PLEK, PLSCR1, PLSCR2, PLTP, PLXNB1, PMEPA1, PMPCB, PNMA2, PNMT, PNN, POLRMT, POU2F1, PPARG, PPP1R16B, PPP1R3F, PPP1R9A, PRC1, PRKAA1, PRKCA, PRKCI, PRKCZ, PRSS8, PSMB2, PSMB4, PSMB7, PSMB8, PSMC5, PSMD1, PSMD6, PSMD9, PSRC1, PTBP2, PTDSS1, PTGR1, PTGS1, PTK2, PTMA, PTPN22, PTPRN, PTTG1, RAB11FIP5, RAB27A, RAF1, RALGPS1, RAP1B, RAPGEF3, RARB, RARS1, RARS2, RASA1, RBL1, RBM14, RCN2, RDH16, RET, RETREG1, RGCC, RGS10, RGS16, RHOB, RIGI, RIMS3, RNASE4, RNF152, RNF38, RPA3, RPL15, RPL23A, RPS20, RPS27, RPS3A, RPS4Y1, RRAGD, RRM2, RRP1B, RRP8, RTBDN, RTEL1, RTN3, RXFP1, S100A11, S1PR4, SALL1, SAP30L, SAT1, SCG5, SCGB2A1, SCHIP1, SCO2, SDHD, SEC13, SEC24A, SEL1L, SELENBP1, SELENOI, SEMA3B, SEMA5A, SEMA5B, SERINC3, SERPINB2, SERPINB4, SERPINE1, SF3B5, SF3B6, SFRP1, SGMS1, SGSM3, SH3GL3, SH3KBP1, SH3YL1, SHOX2, SLC12A1, SLC13A2, SLC15A2, SLC1A4, SLC1A5, SLC22A15, SLC25A36, SLC30A4, SLC35D2, SLC40A1, SLC41A2, SLC4A4, SLC51A, SLC60A1, SLCO4A1, SLU7, SMAD9, SMARCE1, SMC1A, SMC3, SMIM12, SMPD4, SNAP47, SNRNP70, SNTG1, SNX10, SNX21, SNX6, SNX8, SPAM1, SPC24, SPEN, SPINK2, SPOCK1, SPP1, SPR, SPTAN1, SQSTM1, SRGAP3, SRR, SRRM2, SRSF2, SS18L2, SST, ST6GALNAC5, ST8SIA1, STAT3, STAU1, STEAP3, STIMATE, STK39, STMN1, STOM, STX1A, STX2, STX6, STXBP6, SUCO, SUGP1, SUMF1, SUSD4, SUSD6, SYK, SYNM, SYT13, TADA2A, TAF7L, TARDBP, TAS2R14, TBC1D13, TBC1D7, TBX6, TCEAL1, TCF3, TCF4, TCF7L2, TDRD12, TFAP2C, TFRC, TGOLN2, TGS1, THBS1, THSD1, TIAM1, TICAM2, TIMM17A, TIMM9, TMC4, TMED10, TMEM230, TMEM248, TMPRSS4, TMTC3, TNC, TNFRSF18, TNFRSF1B, TNFRSF6B, TNFRSF9, TNFSF13B, TNNT3, TOM1L2, TOP3A, TP73, TPD52L1, TPP1, TPR, TRAF6, TRAFD1, TRAM2, TRIM5, TRIP13, TROAP, TSC2, TSHR, TSHZ2, TTF2, TTYH1, TUBA1A, TUBA1C, TUBB4B, TUBB6, TUBG2, UBA52, UBA6, UBE2C, UBE2D1, UBE2N, UBFD1, UCP2, UFM1, UGT1A4, ULBP1, UNC13D, UPF3B, USP4, UST, UTP11, UTS2B, VAT1L, VAV1, VAV3, VMA21, VNN1, VPS11, VPS54, WDR89, WFDC2, WIPF2, WNT7B, XBP1, XPA, XPC, XPNPEP3, XPO1, ZEB2, ZFAND3, ZFPM1, ZFTRAF1, ZG16, ZIC2, ZMYM4, ZNF185, ZNF217, ZNF292, ZNF300, ZNF326, ZNF367, ZNF45, ZNF532, ZNF567, ZNF580, ZNF853, ZNF93, ZNF98, ZNFX1, ZNHIT3, ZNHIT6, ZPBP2, ZSWIM3

Column: ADVS-8-2101458-s013.xlsx-S_Table_8_3_GSE21032-Unnamed_111
Caption: Supporting Table 8.3  Click here for additional data file
Genes (806): A1BG, ABCA1, ABCA2, ABHD14A, ABHD5, ABL1, ACACA, ACACB, ACADVL, ACAT2, ACP1, ACTN1, ACTN2, ACVR1B, ADARB1, ADARB2, ADCK2, ADCY1, ADCY10, ADCYAP1, AFAP1L1, AFP, AGTPBP1, AHNAK2, AKAP12, AKAP13, AKIRIN2, AKR1B10, AKR1C3, ALAD, ALDH3A2, ALDH6A1, AMZ1, ANAPC13, ANGPTL1, ANKRD55, ANLN, ANXA3, AP2M1, APH1A, APLP1, APOBEC3B, APOM, APTX, AREG, ARHGAP15, ARHGEF6, ARL4C, ARL8B, ASS1, ATAD5, ATF2, ATP2A2, ATP2B1, ATP6V0A1, AURKA, AURKB, AZIN1, B3GNT3, B4GALT1, BAG3, BAK1, BBLN, BBOF1, BCL3, BEX1, BIK, BLCAP, BLOC1S1, BLVRA, BMAL1, BRF1, BST2, BTNL3, BTRC, BUB3, BUD31, C3orf52, C8G, CA3, CABCOCO1, CABLES1, CACNA2D2, CACNB2, CALCOCO1, CAMK4, CARD19, CARD6, CARNMT1, CAV2, CAVIN4, CCDC107, CCDC57, CCL20, CCL4, CCNB1, CCNE2, CCNH, CCR1, CCT4, CCT7, CD14, CD2, CD48, CD55, CD6, CD93, CDC20, CDC42, CDC42EP4, CDC6, CDCA8, CDH2, CDK1, CDK14, CDK16, CDK18, CENPN, CENPU, CERCAM, CERKL, CFHR2, CFLAR, CFP, CHAD, CHCHD5, CHIT1, CHMP6, CHPT1, CHST3, CIZ1, CKAP4, CLDN10, CLDN14, CLEC14A, CLIC3, CLIP1, CLK4, CLN3, CLU, CMTM6, CNIH2, CNPY3, COL1A1, COPZ2, COX16, CPD, CPEB4, CPED1, CRADD, CREBRF, CRIM1, CRIP1, CRIPTO, CRYAB, CSDE1, CSF1, CSTF2, CTBP1, CTCF, CTSH, CUL1, CUTA, CXADR, CXCL13, CXCL2, CXCL8, CXCL9, CXCR2, CYB5A, CYBA, CYP1B1, CYP3A7, CYTIP, DACH1, DAPK3, DBP, DCAF13, DCBLD2, DCLRE1C, DDIT3, DDT, DDX4, DEFB126, DEPP1, DGAT1, DGAT2, DHPS, DKK1, DMC1, DMRT3, DNAJB6, DSG1, DTL, DUS1L, DUSP4, DYNC1LI2, DYRK4, ECHS1, EEF1A2, EEF1G, EFR3A, EGR2, EHD1, EIF1, EIF3J, EIF4A3, EIF4EBP1, ELK1, ELL3, ELOA, ELOB, ELOVL2, ELP5, ENO3, ENPEP, EP400, EPB41L2, EPM2A, EPS15, ERF, EYA2, EZH2, EZR, F12, F2RL1, FABP3, FABP5, FAH, FAM161A, FAM162A, FAM20C, FAM43A, FBXO44, FBXO46, FBXO8, FDFT1, FEN1, FES, FGA, FGF1, FGF14, FGF9, FGFR4, FJX1, FKBP10, FLT1, FMO5, FOS, FOSL1, FOXB1, FOXE1, FOXN3, FRAT2, FUT6, FUT8, G6PC1, GABARAP, GABRB1, GALC, GALNT10, GALNT3, GALR1, GCFC2, GCN1, GLA, GLMN, GLP1R, GLRX2, GLYR1, GNAI1, GOLGA5, GOLM1, GPC1, GPR17, GPR179, GPR39, GPRC5A, GRB10, GRB2, GRIA3, GRIN2C, GRK6, GRPEL1, GSK3B, GSN, GUCD1, H1-0, H2AC12, H2AC7, H2BC17, H4C11, H4C8, HADH, HAUS7, HBA1, HBD, HDDC2, HDLBP, HES4, HIP1, HIRA, HLA-DOA, HLA-DPB1, HLA-E, HMGB1, HMGN3, HMHB1, HNRNPC, HOXA13, HOXA5, HOXB5, HRAS, HSD11B1, HSP90AA1, HSPA4, HTR1E, HTRA1, ICMT, IDH2, IFI16, IFITM2, IFITM3, IFRD1, IFT20, IFT57, IGF2, IGL, IHH, IKBKB, IKBKE, IL17RB, IL1RN, IL2, IL2RG, IL5, IL6ST, IMP3, IMPACT, INCA1, INSC, IRF9, IRGQ, ISG20, ITFG2, ITGB6, ITM2B, ITPKB, JAKMIP2, JPT1, JUN, KAT6A, KCNJ12, KCNK3, KCNMA1, KDELR1, KEAP1, KIF11, KIF1B, KIF20A, KIF21A, KIR2DS1, KITLG, KLF7, KLHDC3, KLHL29, KLHL8, KNG1, KPNA6, KRT18, KYNU, LAMC2, LAMTOR3, LATS2, LCK, LCT, LDLRAP1, LEAP2, LFNG, LGALS9, LIF, LIME1, LIN7C, LMCD1, LMO1, LOX, LPCAT2, LPCAT4, LPL, LRATD2, LRBA, LRP2BP, LRPPRC, LRRC36, LSM2, LSM6, LY86, LYPLA2, LYRM9, MAGI2, MAOA, MAP1LC3B, MAP3K13, MAP3K9, MAP4, MAP7, MAPK13, MAPKAPK3, MCM3AP, MCM5, MCM6, MCOLN1, MDC1, MDN1, MECOM, MED24, MEF2C, MEIS1, MELK, MEPCE, MFNG, MGAT1, MGST2, MIF, MIF4GD, MLEC, MME, MNAT1, MPEG1, MPP4, MRPL34, MRPS12, MRPS15, MSC, MSX2, MT-ND4, MT-ND4L, MTF2, MTHFD1, MTMR2, MUC1, MX2, MYADM, MYDGF, MYL12B, MYO18A, MYRF, N4BP1, NAB2, NACA, NCAN, NCAPD2, NCAPH, NCF2, NCLN, NDN, NDRG2, NDUFB4, NEBL, NECAB3, NEIL3, NEO1, NFIB, NFKBIA, NFYA, NID1, NID2, NIN, NIT1, NMBR, NME4, NOMO3, NOP16, NOX4, NPC1, NPS, NPTX1, NR1I3, NR2F1, NR2F2, NR4A3, NRG3, NRK, NSRP1, NTAN1, NTF3, NUF2, NUP37, NUPR1, NUSAP1, OAZ3, ONECUT1, OPTN, OR1L4, OR2T34, ORC4, OSBPL9, P2RX5, P4HA1, PABIR1, PAK6, PAX4, PBXIP1, PCBD2, PDCD5, PDCD6, PDGFA, PDGFC, PDIA6, PDLIM1, PDLIM7, PDP1, PEA15, PEAR1, PENK, PERP, PES1, PFDN6, PFKFB1, PGF, PGM2L1, PGS1, PHACTR4, PHF5A, PHIP, PHLDA1, PI16, PI4KB, PIAS2, PIEZO2, PISD, PKD1, PKIA, PKLR, PLAUR, PLEK2, PLEKHA2, PLEKHB2, PLPP1, PML, PNMA1, PNP, PNRC1, PODXL, POLA2, POLM, POLN, POLR2E, POM121, POP4, POU6F1, PPARA, PPDPF, PPEF1, PPFIA4, PPL, PPP1R3A, PPP1R7, PPP2R2A, PPP3CB, PRB4, PRDM1, PREX1, PRKAA2, PRKACB, PRKAR1A, PRKCA, PRKCD, PRKCE, PRKDC, PRLH, PRMT5, PRRX1, PSD3, PSEN2, PSIP1, PSMA3, PSMA6, PSMB10, PSMB2, PSMB5, PSMB8, PSMC6, PSMD2, PSMG2, PTGER4, PTK2B, PTPN13, PTPN20, PTPRF, PTPRO, PXDN, PYCARD, QSOX1, RAB27B, RAB3B, RAB5C, RACK1, RAD23B, RALA, RAP1GAP, RASA1, RBM47, RBM7, RBMXL2, RBPJ, RBX1, RDH14, RELA, RELCH, REPS2, RFX5, RGCC, RHOB, RHOC, RHOQ, RIMKLB, RIOX2, RMDN1, RNASE4, RNASEH2A, RNASEK, RNF141, RNF149, RNF38, RNFT1, RPL15, RPL22, RPS21, RPS27A, RPS3A, RPS4X, RPS5, RRM1, RRM2, RTL8C, RUFY3, S100A10, S100A8, S1PR1, SACK1B, SAMD9, SAMHD1, SATB1, SBF1, SCAMP4, SCAP, SCARB2, SCYL2, SDC2, SDHB, SEC61B, SELENOI, SELENOP, SEMA3C, SERPINB7, SERPINE1, SERPINE2, SF3B4, SFN, SH3PXD2A, SIN3A, SIRT2, SKP2, SLBP, SLC11A2, SLC15A2, SLC1A3, SLC25A21, SLC25A45, SLC29A1, SLC38A2, SLC39A7, SLC46A3, SLC52A3, SLC5A7, SLC6A15, SLC7A1, SLC7A6, SLCO5A1, SLPI, SLX4IP, SMAD6, SMARCA1, SMARCA4, SMG5, SMG7, SMIM15, SNRPA, SNRPA1, SNRPB, SNRPE, SNTN, SNX24, SOD2, SORT1, SOX2, SOX30, SOX8, SPATA33, SPC25, SRD5A1, SRGN, SRPRB, SRSF11, SRSF2, SSB, SSH1, ST13, ST6GAL1, STARD3, STAT2, STEAP1, STOM, STRADA, STS, STXBP1, STXBP2, STXBP6, SUCLG2, SYNE3, SYTL4, TARBP2, TBL1XR1, TBX3, TCEAL9, TFAP2B, TFAP4, TFF3, TFRC, THBS2, THOC2, THRB, TIMM13, TIMP2, TIPIN, TM4SF1, TM7SF2, TMEM106C, TMEM131, TMEM131L, TMEM135, TMEM17, TMEM37, TNC, TNFAIP2, TNFRSF21, TNFRSF9, TNRC6A, TOP1, TP53, TP53I3, TP73, TPD52L1, TPH1, TRAPPC3L, TRAPPC4, TRIM6, TRMT11, TSHZ3, TSPAN13, TSPAN32, TUBA8, TUBB2A, TXNIP, UBE2B, UBE2C, UBE2E1, UBE2M, UBE2W, UBLCP1, UBXN2A, UCK2, UCP2, UGT1A1, VAMP1, VCL, VEGFA, VEGFD, VIRMA, VPS28, VPS41, VSIR, WDR13, WWC2, WWTR1, XAGE3, XCR1, XRCC1, YARS1, YWHAB, YWHAH, ZCCHC8, ZFAND2B, ZMYM2, ZNF185, ZNF24, ZNF285, ZNF292, ZNF367, ZNF423, ZNF524, ZNF593, ZNF84, ZSCAN26, ZSWIM8

Column: ADVS-8-2101458-s013.xlsx-S_Table_8_3_GSE21032-Unnamed_112
Caption: Supporting Table 8.3  Click here for additional data file
Genes (800): ABCC5, ABCC8, ACAD11, ACOT4, ACR, ACSL4, ACTA1, ACTN3, ACVR2A, ADAMTS18, ADAMTS8, ADCY9, ADGRE1, ADM, AFP, AHCY, AIFM1, ALDH2, ALPP, AMIGO2, AMY1A, ANGPTL8, ANKFN1, ANKRD10, ANKS1A, ANO1, ANO9, ANXA3, ANXA7, AOX1, AP1S1, APH1A, ARFGEF3, ARFRP1, ARG1, ARHGEF7, ARID3A, ARID4A, ARL4C, ARMCX1, ARPC4, ARPC5, ARPP19, ASNS, ASPRV1, ATF7IP2, ATN1, ATP1B1, ATP2B1, ATP6V0E1, ATP6V1B2, ATP6V1F, ATP8A1, ATXN7, AURKA, AXL, AZI2, B3GAT3, B4GALT6, BAG6, BASP1, BATF2, BAX, BBLN, BBS4, BBX, BCAT1, BCL2, BCL2L1, BDNF, BEND7, BICD1, BIN2, BIRC3, BLNK, BMI1, BMP2, BMP2K, BMP4, BMP7, BNC1, BORA, BTG2, BZW2, C1RL, C1orf226, C3AR1, C3orf38, C4BPA, C4BPB, CA1, CA3, CABYR, CACNG5, CACUL1, CAMTA1, CAPZB, CASP12, CASP9, CAVIN2, CCAR1, CCDC80, CCDC85C, CCL17, CCN2, CCNA2, CCNB1, CCNB2, CCND3, CCNE1, CCR6, CD200, CD44, CD47, CD52, CD69, CD81, CDC23, CDC42EP3, CDC42EP5, CDH16, CDH3, CDKN1C, CEBPA, CEBPZ, CELF4, CELSR1, CENPA, CENPL, CEP44, CHAF1A, CHP2, CHPT1, CHRNA1, CISD1, CISH, CLDN15, CLDN8, CLDND1, CLINT1, CLSPN, CNKSR3, CNOT2, COA1, COBLL1, COL18A1, COL1A2, COPS5, CORO2A, COX17, COX8A, COXFA4, CPD, CPEB4, CPN1, CPQ, CPT2, CREBZF, CSK, CTNNB1, CTSF, CUL1, CUX1, CX3CL1, CXADR, CXCL14, CYB5A, CYB5B, CYBB, CYFIP2, CYP3A5, CYP4F11, CYP4F2, DCP1A, DDAH2, DDX18, DDX6, DDX60L, DENND1B, DGCR2, DHFR, DHRS2, DHRS3, DHX38, DIO2, DKK3, DLAT, DLGAP5, DMAC2L, DNAAF9, DNAJB11, DNASE1L1, DNM2, DNMT1, DNPH1, DOCK11, DOCK2, DPP3, DPP7, DPY19L3, DTL, DTX1, DTYMK, DUS3L, DUSP1, DUSP7, DVL3, DYNLL1, DYNLT1, DYRK2, E2F7, EFEMP1, EGLN3, EGR1, EIF1, EIF3K, ELF1, ENAM, ENSA, EPB41, EPG5, EPS15, ERGIC3, ERI1, ESRP1, ESRRG, ETFBKMT, ETNK1, ETV1, EVA1B, EXT1, EZH2, F7, FAIM2, FAM107A, FAM53C, FBN1, FBXO8, FBXW7, FDFT1, FDPS, FEN1, FGF1, FGF10, FGF9, FHDC1, FHOD3, FLNA, FLT3, FOS, FOXC1, FOXN4, FPR3, FRMPD2, FSTL1, FYN, G3BP2, G6PC1, GAL, GALNT2, GAN, GARRE1, GAS2L1, GCG, GHR, GHSR, GINS3, GLCE, GLRX, GMPR, GNA13, GNPTG, GOLM1, GORASP2, GPATCH2L, GPBP1, GPCPD1, GPR160, GPR18, GPR61, GPR75, GPRC5B, GRAP2, GRIA4, GRIN2D, GSDMC, GTF2E2, GTF2H3, GTPBP1, GUSB, H1-2, H2AJ, H2AX, H2BC21, H3C10, H4C2, H4C3, H4C5, HABP2, HDAC5, HDGFL2, HEMK2, HERPUD1, HGF, HHEX, HIC2, HLA-DOA, HMMR, HMOX1, HNF4A, HNRNPLL, HOMER1, HR, HRH4, HSD11B1, HSP90AB1, HSPA9, HSPB1, HSPD1, ID1, ID2, IDI1, IER5, IFNGR2, IGF2BP3, IGF2R, IGFBP4, IGFBP6, IKZF1, IL13RA1, IL18, IL27RA, IL2RA, IL2RB, ILF2, INHBB, INO80B, INPP5A, INSR, IQGAP1, IRAK1, IRX3, ISG15, ITGA6, ITGB3, ITGB8, ITGBL1, JAK1, JAM2, JARID2, JMJD1C, JMJD6, JMY, KBTBD11, KCNJ10, KCNJ15, KCNQ1, KDM5B, KHDC4, KIF22, KIF2C, KIF4A, KLF13, KLF9, KLHL24, KLHL28, KLK6, KLK7, KMT2E, KNG1, KNL1, KRAS, KRT16, KRT8, L1CAM, LAMB1, LAMC2, LAPTM4B, LAPTM5, LDB2, LDHA, LGMN, LGR5, LGSN, LILRB2, LIMK2, LIPT1, LMO7, LPAR1, LPIN2, LRRC37A2, LTB, LTBP3, LUM, LY6E, LYN, LYZL4, MAFF, MANBA, MANEA, MAOA, MAP2K5, MAP4K4, MAPK6, MAPRE3, MARK2, MASP2, MAT2A, MBD3, MCAM, MDM2, MEAF6, MECOM, MED12, MED13L, MED20, MED9, MEGF11, MEX3D, MICALL1, MID1, MKI67, MMP12, MMP14, MMP3, MNAT1, MNX1, MOB3C, MOG, MORC3, MOXD1, MRPL10, MRPL12, MRPL52, MRPS18A, MSX1, MT-ND4L, MT1A, MTMR4, MUC12, MYH11, MYL4, MYO1G, N4BP1, N4BP2L1, NAA11, NAB2, NANOS1, NAP1L1, NCAPD3, NCS1, NDC1, NDUFS6, NECTIN2, NEFM, NEIL2, NELFE, NEO1, NFE2L1, NFKBIL1, NGFR, NIBAN1, NID2, NINJ1, NMI, NMNAT2, NOL4, NOVA1, NPC1, NPC2, NPM1, NR1D2, NR2F1, NR5A2, NRP2, NSUN4, NTS, NUBP2, NUP153, NUP37, OLFM1, OPN1SW, OR2T10, OR4C3, OSGIN2, OSM, OTUB2, PAFAH1B3, PAK1, PAM, PAPOLA, PBK, PC, PCDHB13, PCDHB4, PCGF3, PCNA, PCNX2, PCSK5, PDCD2L, PDE2A, PDE3B, PDE5A, PDGFB, PDGFRA, PDPR, PDZD2, PECR, PES1, PF4V1, PFKP, PFN2, PHC2, PHF21A, PHF5A, PHLDA1, PHYH, PIK3CA, PIK3CG, PIP4K2A, PITPNC1, PITX2, PKIG, PLCG1, PLEKHA6, PLK2, PLSCR1, PMM1, PMM2, PNISR, PNMT, POLA2, POLD3, POLR2K, POLR3E, POLR3K, PON2, POU4F3, PPAN, PPID, PPP1CC, PPP1R14C, PPP1R3C, PPP3CA, PQBP1, PRICKLE1, PRKCA, PRKCD, PRRC1, PRTN3, PSCA, PSMA3, PSMA4, PSMB6, PSMB7, PSMB9, PSMC3IP, PSMD1, PSME4, PSMF1, PTBP3, PTGER2, PTGS1, PTK2B, PTP4A1, PTPDC1, PTX3, PUDP, PUM1, R3HDM4, RAB15, RAB27B, RAB31, RAB3C, RAD23B, RAD51, RAD51C, RAD54B, RALB, RALGAPA1, RALGAPA2, RAN, RANBP1, RANBP2, RARA, RASA1, RBM39, RBM47, RCHY1, RDH10, RDH11, REN, RERE, RET, RETREG1, REV3L, RGS17, RGS21, RHOH, RING1, RIT1, RLN2, RNASE4, RND1, RNF138, RNF182, RO60, RPA1, RPE, RPL12, RPL30, RPP14, RPP38, RPS23, RPS28, RPS3, RPS4Y1, RPS6, RPS6KA2, RPS6KA6, RPS6KB2, RPUSD2, RRM2, RRP1B, RRP9, RRS1, RSPO1, RSRP1, RTCA, RTP4, RUNX2, S100A2, S100A4, S100A8, SASS6, SCD, SCHIP1, SCNN1A, SDHC, SELENOP, SEMA3B, SEMA6A, SERP1, SERPINA1, SERPINA5, SETD1A, SH2B1, SH3BP4, SH3GL3, SH3GLB1, SH3KBP1, SH3RF1, SHC1, SHPRH, SIKE1, SIN3A, SKIL, SLC15A1, SLC1A4, SLC22A4, SLC29A3, SLC2A1, SLC2A3, SLC33A1, SLC35B1, SLC37A4, SLC39A6, SLC47A1, SLC4A10, SLC61A1, SLC6A8, SLC7A11, SLF1, SMAD3, SMCO4, SMOX, SNCA, SNED1, SNRK, SNRPA1, SNX10, SNX25, SOCS2, SOCS3, SOD2, SON, SOX9, SPATA33, SPRR1A, SPTSSB, SQSTM1, SRI, SRPK2, SRSF9, SSB, ST3GAL2, ST6GALNAC3, ST7, STAG2, STAR, STARD5, STARD8, STAT2, STAT4, STK25, STS, STX12, STXBP4, SWAP70, SYNE3, SYT11, SYVN1, TACR3, TAF4B, TAF8, TARBP1, TARS1, TAS1R1, TBCA, TBCB, TCF4, TDG, TES, TEX47, TFAP2A, TFF3, THBS3, TIMP2, TIMP3, TLCD1, TLE3, TM4SF1, TM4SF20, TMBIM6, TMEM115, TMEM154, TMEM40, TMEM70, TNC, TNFAIP2, TNFRSF10C, TNFRSF1B, TOB1, TOP2A, TP53TG5, TP63, TPM3, TPR, TRADD, TRAF5, TRAPPC11, TRIM27, TRIOBP, TRIP10, TSC1, TSHB, TSPYL1, TSR2, TUBB, TUBB4B, TWF2, TXNIP, TXNL1, TYSND1, U2AF1, UBA52, UBL5, UBXN7, UCHL3, UGT1A3, UGT2B4, ULBP2, UNG, UROD, UTP25, VAMP2, VBP1, VCL, VPS37B, VWF, WASHC4, WEE1, WWP2, XAF1, XPOT, XRCC4, YAF2, YIF1B, ZBTB20, ZBTB7A, ZDHHC20, ZFAND5, ZFTRAF1, ZMYM1, ZMYM2, ZNF385B, ZNF394, ZNF426, ZNF544, ZYX

Column: ADVS-8-2101458-s013.xlsx-S_Table_8_3_GSE21032-Unnamed_113
Caption: Supporting Table 8.3  Click here for additional data file
Genes (790): ABCD2, ABHD2, ABI3BP, ACOT11, ACOT9, ACRV1, ACSL6, ACTR3, ADAM17, ADAM18, ADAMTS5, ADGRG2, ADISSP, AEBP1, AGPAT5, AGTR1, AHCYL1, AKT1S1, ALAD, ALDH1L2, ALDH4A1, ALKBH1, AMZ1, AMZ2, ANGPTL2, ANGPTL4, ANKH, ANKRD13A, ANXA4, AP3B2, AP3M2, AP4B1, APCDD1, APCS, ARHGAP11A, ARHGAP27, ARHGAP32, ARHGDIB, ARHGEF26, ARID5B, ARL5B, ARSB, ARSL, ASPM, ATL2, ATP2A2, ATP5PB, ATP5PF, ATP6V0A1, ATP6V1E1, ATXN2L, AUNIP, AURKA, AVL9, B2M, B3GNT6, BAD, BATF3, BCAT2, BCL2, BCL2L11, BCL6, BCL7B, BCLAF1, BIK, BMP2, BRIP1, BTBD10, BTG1, BTG2, BTN2A1, C1orf21, C1orf226, C6, CABP7, CACNA2D1, CALM2, CANT1, CAPN6, CAPN7, CARM1, CASP6, CASP8, CAT, CAVIN1, CAVIN2, CBFA2T3, CBLB, CCKAR, CCL22, CCN2, CCN5, CCNB1, CCNG2, CCNH, CD14, CD226, CD2AP, CD55, CD9, CDC25C, CDC42, CDC6, CDC7, CDH1, CDK1, CDK10, CDK2, CDKN2C, CDKN3, CDR2, CEACAM1, CEMIP, CENPC, CENPF, CENPV, CEP20, CEPT1, CER1, CHD2, CHD4, CHI3L1, CHLSN, CHRAC1, CHRM2, CIRBP, CLDN9, CLEC2B, CLIC3, CLTB, CLYBL, CNIH1, CNOT8, CNPY3, COG5, COL4A1, COL5A1, COPB1, COX10, COX6A1, CPT2, CRIP2, CRIPT, CRKL, CRP, CRYAB, CSAD, CSF3, CSPP1, CST4, CTBP2, CTSE, CTSO, CXADR, CXCL8, CXCR1, CXCR4, CYP1B1, CYP2W1, CYP3A7, CYP4B1, CYP4F3, DAO, DAP, DCK, DCLK1, DDX52, DEF6, DEK, DENR, DHCR24, DHODH, DHRS3, DIDO1, DIO2, DNAJC1, DNAJC10, DNTTIP2, DOCK2, DST, DUSP1, DUSP16, DUSP4, DUSP5, DYNC1I1, EEA1, EFHB, EGLN3, EHBP1, EHD4, EIF2B4, EIF2S1, EIF3F, EIF4A1, EIF4B, EIPR1, ELL3, EMC2, EML4, EMP3, EMX1, ENO2, EPB41L1, EPHA4, ERAP1, ERBB2, ERC1, ERCC5, ERICH5, ERP29, ESF1, ESPL1, EVA1B, EVI2B, EXOC2, EXT2, EYA3, F7, FADS2, FAM149A, FAM168A, FAM43A, FANK1, FARSA, FAT1, FAU, FBLN5, FBXL4, FCGR2A, FGF11, FGF5, FGF8, FGFR4, FHL2, FIGNL1, FMO5, FNBP1L, FOXO1, FPR2, FRMD5, FSTL1, FXR1, FZD5, GAA, GABRR2, GALE, GBE1, GCGR, GCLM, GDF5, GET1, GINS1, GIPC1, GJA1, GLYATL2, GNPTAB, GPX1, GRIK1, GSE1, GSK3A, GSK3B, GSTA2, GSTM4, GYG1, H2AC13, H2AZ1, H2BC21, H3C13, H3C15, H3C3, H4C1, H4C5, H4C8, HAAO, HAO1, HCAR3, HDGF, HEBP1, HEBP2, HELLS, HERPUD1, HEXA, HEXIM1, HJURP, HLA-B, HMGN5, HMMR, HMSD, HNRNPA2B1, HNRNPC, HOXC9, HPSE, HS2ST1, HSPA5, HSPBP1, HSPG2, HTRA1, ICOSLG, ID2, ID4, IDE, IFIT3, IFITM1, IFNGR1, IFT70A, IGFBP2, IGFBP7, IGLL1, IKZF3, IL17A, IL18, IL2RA, IL2RB, IL33, IL6ST, IMP4, IMPA2, IMPDH1, INA, INAVA, INCENP, ING4, INPP5D, IRAG2, IRAK2, IRF2BPL, ITGA3, ITGB1, ITGB2, JAG2, JAM2, JOSD1, KCNG4, KCNJ16, KIF11, KIF20A, KIF23, KIF26A, KIF6, KIR2DL2, KL, KLF5, KLF6, KLHL15, KRT15, KRT19, KRT7, LAIR1, LAMB1, LAMP2, LAS1L, LCMT1, LDHC, LIG1, LPAR4, LPL, LRP6, LSP1, LTF, LYZ, MAD2L1, MAGT1, MAL2, MALT1, MANF, MAP2K7, MAP3K9, MAPK11, MARK4, MAT1A, MBP, MCM4, MCM5, MCM6, MCTS1, ME1, MED1, MEF2D, MEIG1, METTL26, MEX3C, MGP, MINDY2, MIS12, MKI67, MKNK2, MLXIPL, MMP1, MMP14, MMP7, MPC1, MRPL3, MRPS12, MRTFB, MS4A2, MS4A4A, MT-ND2, MT1HL1, MT3, MTNR1A, MTX2, MUC13, MUC20, MUS81, MYC, MYL5, MYO6, NAALAD2, NAMPT, NASP, NAV1, NAXE, NBL1, NCAPG2, NCLN, NCOA6, NDUFA12, NDUFS2, NEFH, NEK7, NFKBIA, NIPSNAP2, NIPSNAP3B, NKAIN1, NKX2-8, NME1, NME6, NOA1, NOP16, NPDC1, NPSR1, NPTXR, NRAS, NRG1, NRG2, NRP1, NSF, NTRK2, NTSR1, NUDCD3, NUP50, OLFML2A, OLR1, OR2C1, OR2F1, OR2T8, OR4F16, OR4S1, P2RX5, PABPC1, PALM2AKAP2, PARVG, PATJ, PCGF1, PCNA, PDE1A, PDE8B, PDGFB, PDIA3, PDIA4, PDPK1, PDSS1, PELI1, PELI2, PEX3, PGAP6, PGK1, PGRMC2, PHC2, PHF2, PHIP, PHLDB2, PHOX2A, PIDD1, PIGZ, PIK3C2A, PIKFYVE, PIPOX, PITPNB, PITX2, PKP2, PLA2G1B, PLA2G4A, PLAG1, PLAU, PLAUR, PLBD1, PLCB1, PLCG2, PLCXD1, PMM2, POLD4, POLE, POLR1B, POLR2B, POLR2F, POLR2K, PPARG, PPBP, PPEF2, PPFIBP1, PPIC, PPIF, PPM1B, PPP2R2B, PPP2R5A, PPP6R3, PRDX1, PREX1, PRIM2, PRKCB, PRKN, PRODH, PROSER1, PRPF4, PRPS2, PRR11, PRRG2, PRRX1, PSMA1, PSMA6, PSMA7, PSMB10, PSMB7, PSMD2, PSMD3, PTBP1, PTF1A, PTGES2, PTGFRN, PTGS1, PTPN11, PTPRK, PTPRM, PTS, PYCR3, QDPR, QSER1, RAB1A, RAB5C, RABIF, RAD51, RAD51AP1, RALGDS, RAP1A, RAP1GAP, RAP1GAP2, RBM25, RBM42, RBM5, RBM8A, RBMS1, RECQL4, RELA, RENBP, RGS13, RHOA, RHOG, RIC8B, RNASEL, RNF6, ROCK1, RPGR, RPL12, RPL8, RPRM, RPS10, RPS19, RPS21, RPS24, RPS27L, RPS28, RPS29, RPS3, RPS5, RPS6KA3, RPS6KB1, RPS7, RPSA, RRM1, RTL8C, RTN4R, RTN4RL1, RUFY1, RXFP3, SAMD9L, SAMM50, SAMTOR, SAP30, SAP30L, SARDH, SATB1, SBNO1, SCCPDH, SCG5, SCT, SDC1, SDF2L1, SEC11C, SEC62, SENP7, SERPINB12, SERPINB5, SERPINE1, SERPINF1, SF1, SF3B2, SFTPD, SGK1, SGMS2, SGO2, SH2D4A, SHCBP1, SHISA8, SHPRH, SIK1, SIM2, SIRPB2, SKAP2, SLC12A7, SLC16A2, SLC16A3, SLC16A5, SLC17A4, SLC25A17, SLC25A4, SLC29A3, SLC30A1, SLC30A5, SLC34A2, SLC35A3, SLC41A1, SLC45A3, SLC4A1AP, SLC4A7, SLC6A13, SLC7A1, SLFN12L, SLPI, SNRPB, SNRPE, SNTG2, SNX1, SOCS1, SOCS2, SOD2, SON, SOS1, SOX4, SP3, SPAM1, SPARC, SPINK1, SPINK2, SPOP, SPPL3, SREBF2, SRGN, SRSF1, SRSF10, SRSF4, SSR4, SSX2IP, ST3GAL1, ST3GAL3, ST6GALNAC5, STAB1, STAG1, STAM, STAM2, STAT6, STC2, STK3, STK32C, STK39, STON1, STYX, SUCLG1, SULT1C2, SUV39H2, SVIP, SYN2, TAF3, TAP1, TAPBP, TBC1D13, TBL2, TCF7L2, TCN1, TFAM, TFB2M, TFCP2L1, TFDP1, TFF2, TFR2, TFRC, TGFBI, TGFBR1, THBS4, THEM4, THSD4, TIMM44, TINAGL1, TKTL1, TLR1, TM7SF3, TMED3, TMEM243, TMEM268, TMEM38A, TMEM41B, TMEM50B, TMEM87A, TMEM97, TMPRSS2, TMPRSS6, TMSB10, TMT1A, TMTC2, TNFRSF10B, TNFSF14, TNS2, TNS3, TOP2B, TP53, TP53I13, TPM3, TPPP, TRIM33, TRIM36, TRIM38, TRIM46, TRIM8, TRIT1, TRPS1, TSC1, TSC22D3, TSEN34, TSSK6, TTK, TTN, TUBD1, TUBGCP4, TWF1, TXNIP, TYROBP, UBA52, UBE2N, UBL3, UBR1, UCK2, UNG, USP1, USP9X, UTP18, UTP25, VAMP2, VAPA, VAV3, VCAN, VCF1, VDR, VPS37B, VPS37C, VWA5A, WEE1, WFDC2, WNT10A, WWTR1, XPNPEP2, XRCC5, YBX1, YIPF5, YPEL1, YTHDF3, YWHAG, YWHAZ, ZBED2, ZBTB43, ZC2HC1A, ZFP28, ZFYVE1, ZNF148, ZNF300, ZNF311, ZNF43, ZNF536, ZNF576, ZSCAN16, ZWINT
